Paper: PMC10003110
Gene lists read by software from the paper's tables and supplementary files (Rummagene). Names were converted to human gene symbols, whatever the organism studied; row order is not kept.

Column: ijms-24-05052.nxml--Unnamed_4
Genes (8): DKK1 GARS1 NT5E PGK1 PRKAR2A SESN1 SNAI1 ZBTB7A
